Source: Rummagene, which extracts columns of genes from supplementary tables. Genes are given as human symbols even where the study used another organism, and not in the table's order.

Genes (10): GPC3 CTNNB1 AURKB STAT3 GAPDH CDH1 MYC EZH2 EED SUZ12
Column: media-1.pdf-3-Gene_Primers

Paper: PMC12324517
